Gene lists read by software from the paper's tables and supplementary files (Rummagene). Names were converted to human gene symbols, whatever the organism studied; row order is not kept.

Genes (24): AKT3 BIRC2 CREB3L2 CREB5 CX3CL1 IL18R1 ITCH MAP2K1 MAPK13 MMP14 NFKB1 PIK3CD PIK3R1 RELA RIPK1 RPS6KA5 SDCCAG8 SOCS3 TAB2 TNFAIP3 TNFRSF1B TRAF3 TRAF5 VEGFC
Column: pone.0261165.s007.docx-0-Gene
Caption: beyond that expected under the null hypothesis was observed using these approaches (Fig 4, S2–**S4**)  Top 200 ACR20 associations for SNPs located in or near TNF pathway genes.(DOCX)  Click here for additional data file

Paper: PMC9004786
